Paper: PMC7547373 (part 2 of 3)
Gene lists read by software from the paper's tables and supplementary files (Rummagene). Names were converted to human gene symbols, whatever the organism studied; row order is not kept.

Column: mmc3.xlsx-P-Unnamed_6
Caption: Multimedia component 3Network analysis based lung-specific multi-omics data
Genes (110): THOC7 RBM4B RALY ZNF638 SNRPN YTHDC1 HNRNPA1 QKI PRPF19 SNRNP70 PDCD7 DHX9 SREK1 WT1 SNW1 WBP11 U2AF2 HNRNPF DDX20 DDX17 HNRNPC HNRNPH3 CELF1 HNRNPA3 NONO TRA2A ZCRB1 SUGP2 WTAP SF3A2 SNRPF NCBP1 SMN2 SRSF10 LUC7L3 WBP4 DDX39B C1QBP MAGOH PNN ZC3H13 RNPS1 CCAR2 MFAP1 SRPK1 SNRPA SNRPA1 GEMIN6 DHX15 YBX1 PTBP3 TXNL4A BCAS2 CDC5L PPP2CA HNRNPR PRPF3 DDX5 LGALS3 SNRNP25 SNRNP40 SRRM2 WDR83 PRPF31 RBM25 SMN1 HNRNPH1 SRSF4 RBM11 PPP2R1A SRSF3 SMNDC1 HNRNPA2B1 CTNNBL1 PUF60 MBNL1 RBM39 IVNS1ABP HNRNPU GEMIN2 SRSF1 TARDBP RBM10 ARB2A RRP1B HNRNPK PABPC1 RBFOX1 RBMX SRPK2 TRA2B SRRM1 PTBP1 SNRPD2 USP49 PRPF6 EIF4A3 SF3B1 SFPQ HABP4 U2AF1 CD2BP2 RBFOX2 HSPA8 PRPF40A SAP18 TXNL4B PRPF4 USB1 PTBP2

Column: mmc3.xlsx-P-Unnamed_7
Caption: Multimedia component 3Network analysis based lung-specific multi-omics data
Genes (70): DNAJA3 NUDC CCT8 APCS ERO1A GNB2 NFYC PDIA3 VCP PDIA6 PDIA4 HSPA9 CDC37L1 GRPEL2 PPIB ERP44 LMAN1 FKBP9 CCT3 HSPD1 GNAZ HSP90AA1 PDIA2 FKBP1A GNB5 MPDU1 BAG5 P4HB BAG4 PFDN2 DNAJA2 CANX BAG3 HSP90AB1 ST13 DNAJB6 HSP90B1 GNB3 HSPBP1 RUVBL2 SIL1 CDC37 PDCL FKBP5 MKKS GNAI1 AMFR TRAP1 PFDN1 TTC1 DNLZ DNAJC7 HSPA8 HSPA4L ENGASE CCT2 DNAJB1 PPID PTGES3 PSMC1 RAD23B GNAI2 DNAJB11 CALR CCT5 DERL1 GNAI3 ERO1B FKBP4 CRYAB

Column: mmc3.xlsx-P-Unnamed_8
Caption: Multimedia component 3Network analysis based lung-specific multi-omics data
Genes (91): ELAVL1 BCAS2 SNRPN HNRNPK HSPA8 HNRNPL POLR2A SMNDC1 SNRNP25 USP49 SNRPD2 DDX5 PCBP1 PDCD7 SNRPA MAGOH U2AF2 TXNL4B SNRNP40 RNPS1 SNRPC TRA2B HNRNPH1 RALY CTNNBL1 TXNL4A FIP1L1 PABPC1 HNRNPU DDX39B PUF60 CPSF7 HNRNPA2B1 U2AF1 POLR2E SRRM1 PRPF6 SRSF3 POLR2J SNW1 PRPF19 PRPF31 CLP1 DHX9 SRSF1 RBMX MFAP1 HNRNPUL1 PRPF40A FUS NUDT21 EIF4A3 RBMX2 WBP11 SNRPF CD2BP2 TRA2A SRRM2 HNRNPR POLR2C NCBP1 HNRNPA0 ZCRB1 GEMIN6 HNRNPA3 YTHDC1 HNRNPC HNRNPD WDR83 RBPMS SNRPA1 PTBP1 PCBP2 WBP4 DHX15 SF3B1 HNRNPA1 PRPF3 YBX1 SRSF10 HNRNPF PNN SNRNP70 SRSF4 PRPF4 HNRNPH3 SF3A2 GTF2F1 CHERP CDC5L POLR2D

Column: mmc3.xlsx-P-Unnamed_9
Caption: Multimedia component 3Network analysis based lung-specific multi-omics data
Genes (127): DDX17 RBFOX2 RBBP6 HNRNPC WDR83 CLP1 HSPA8 BCAS2 ADAR TXNL4B PRPF6 SRRM1 YBX1 RBM10 MBNL1 DDX20 FIP1L1 SRSF4 SF3A2 LUC7L3 MFAP1 CDC5L CD2BP2 SRPK1 NCBP1 SNRNP40 CPSF7 RBM4B HNRNPA3 HNRNPU LGALS3 TARDBP SNRNP70 RALY CELF1 NONO CELF2 WBP4 THOC7 RBMX SREK1 SNW1 C1QBP HNRNPA2B1 ARB2A GRSF1 PRPF40A HNRNPH3 SRSF10 YTHDC1 HNRNPF HNRNPK HABP4 DHX15 ERN1 LSM11 SRPK2 XRN2 RBFOX1 SAP18 U2AF2 SNRPD2 AICDA EIF4A3 SF3B1 DDX1 PRPF4 PRPF3 RBM25 TRA2B DDX5 CTNNBL1 KHDRBS3 MAGOH PAN3 RNPS1 GEMIN2 QKI HNRNPL PUF60 WTAP SMNDC1 GEMIN6 SMN1 RBM11 SNRNP25 NUDT21 SUGP2 HNRNPLL SMN2 U2AF1 KHDRBS1 HNRNPH1 USP49 SRRM2 HNRNPA1 HSF1 RRP1B KHDRBS2 SNRPF PRPF31 SRSF1 PNN ZFP36L1 DDX39B ZCRB1 ZC3H13 PRKACA RBM39 SRSF3 SNRPA DHX9 HNRNPA0 PABPC1 PTBP2 WBP11 TXNL4A HNRNPR CCAR2 SNRPA1 PTBP1 TRA2A ALKBH5 PRPF19 SFPQ PAN2 PTBP3

Column: mmc3.xlsx-P-Unnamed_11
Caption: Multimedia component 3Network analysis based lung-specific multi-omics data
Genes (118): EP300 UBR4 CDK4 YWHAZ H2BC21 HDAC3 MAPKAPK2 PIK3R1 HLA-C MDM2 GTF2E1 EIF2AK2 STAT5A CCND1 H4C6 CDK1 GRB2 TRADD TRAF1 HDAC6 ATF2 CCNA1 TBPL1 H4C8 RELA LYN TRAF5 H4C5 TRAF2 CREB3L1 CCNE1 HNRNPK HDAC11 HLA-A PSMC1 MAPK1 H4C2 H2BC18 HLA-B H4C3 CREB1 HDAC7 HDAC1 ACTN4 JUN IRF7 HDAC5 CDC42 REL UBE3A HDAC4 CDKN1A HDAC8 CREBBP SKP2 GTF2A1 SRC MAPK3 H4C1 CDC20 JAK1 CDKN1B VDAC3 NFKB2 RBL1 YWHAQ H4C13 CREB3 GSN HRAS YWHAB DNAJA3 YWHAG BAD HDAC9 H4C12 H4C4 STAT5B TP53 IRF3 CCNA2 PKM H4C14 PRKACA H4C9 YWHAH KAT2B BAX PRKACB PIK3R3 JAK3 PIK3CA CHEK1 DDB1 CCND3 HDAC2 HLA-E DDX3X H4C15 H4C11 CASP8 RHOA RB1 CDK2 ATP6V0D2 CDKN2A VAC14 SNW1 H4C16 PXN STAT3 NFKB1 RAC1 NFKBIA RBPJ CCR5 YWHAE POLB

Column: mmc3.xlsx-P-Unnamed_12
Caption: Multimedia component 3Network analysis based lung-specific multi-omics data
Genes (113): TAP1 TRADD HLA-B IRAK1 EIF2AK2 BID NFKBIB CASP9 STAT3 MAPK10 PSMD7 OAS1 TRAF5 CCNA1 FAS BCL2 PLCG2 CD3E RIGI NEDD4 NFKB2 CDK2 TYK2 TNFAIP3 PSMD14 HLA-DMA PSMC5 VIM PSMD6 PSMD3 GADD45A TAB2 CCND1 CASP8 MAP2K7 BTK HLA-DRA HLA-E PDIA3 BAX PSMD1 NFKBIA SKP2 HDAC1 CDKN1B JAK1 PSMC3 MAP2K3 PIK3CA JUN DDB2 RUNX3 CALR PSMD12 CCND3 PSMD8 RELB TP53 E2F2 STAT2 NFKBIE GADD45B TBK1 RELA PSMC4 ISG15 HLA-A TRAF6 CD40 TAPBP MYC CCNA2 PIK3R3 PSMD4 ADRM1 MAPK13 HLA-C CDKN1A RB1 TRAF2 APAF1 IRF7 HLA-DRB5 RAC1 ICAM1 RIPK1 MAPK9 AKT1 HDAC2 CD3D MDM2 HLA-DRB1 TLR2 E2F1 MAPK11 PIK3R1 JAK3 CD44 NFKB1 CHUK PSMC1 PSMC2 CDK4 IRF3 CCNE1 SNW1 MAPK14 LYN TAB1 PSMD11 RBPJ STAT1 IKBKB

Column: mmc3.xlsx-P-Unnamed_13
Caption: Multimedia component 3Network analysis based lung-specific multi-omics data
Genes (98): MAP2K3 MAPK3 FOS BRAF ELK1 MAPK14 BAD SMAD2 TBK1 JUN HRAS NFATC1 TYK2 NFKBIA RAF1 STAT6 AKT1 PIK3R1 PIK3CA STAT1 CREB3L1 EP300 APAF1 TLR2 SMAD3 E2F2 MAPK13 MAP2K1 CDK2 YWHAB CASP12 SRC DDB1 PIK3R3 RB1 IRF7 TAB2 TP53 BID MYC DDX3X PCNA GRB2 FAS CCNA1 STAT2 CCNE1 TLR4 CASP10 PRKCB IRF3 CHUK CREBBP MAPK9 BCL2 TGFBR2 SMAD4 TGFB1 VDAC3 RIGI RELA PRKCA JAK2 DDB2 STAT5A YWHAQ SOS2 MAPK10 NFATC2 YWHAZ MAPK11 PRKCG ATF2 MAP2K7 JAK1 SOS1 STAT5B MAP3K1 ARAF STAT3 MAPK1 PTK2B TGFBR1 CREB1 NFKB1 CREB3 E2F1 TRAF6 BAX CDKN1A CASP9 CASP8 IKBKB IRAK1 CCNA2 MAP2K2 JAK3 TAB1

Column: mmc3.xlsx-P-Unnamed_14
Caption: Multimedia component 3Network analysis based lung-specific multi-omics data
Genes (111): ILK MAPK1 EGFR ITGA5 PTK2 MAP2K1 KDR GRB2 GSK3B PDGFRB RAF1 RAC3 ITGB4 PTEN SOS1 LAMB2 LAMA4 PIK3CA VWF AKT1 MYL12B RHOA PXN MET SRC SHC3 PPP1R12A BIRC2 PRKCB ACTG1 PDGFRA RAPGEF1 COL6A3 VAV2 FN1 EGF LAMC2 LAMB3 PRKCG CCND3 ELK1 PARVA PAK4 PAK1 SHC1 LAMB1 FLNC MAPK3 MYLK2 SOS2 ROCK1 XIAP ITGA2 ITGAV PPP1CC RAP1A COL9A3 TLN1 RAC1 ACTN4 LAMC1 BAD ERBB2 VAV1 DIAPH1 PPP1CA CDC42 ROCK2 RAP1B MYL9 FLNA PIK3R3 CAV1 MYL12A ACTB BIRC3 SPP1 BCAR1 PAK2 THBS1 CRK CTNNB1 BRAF JUN ITGB1 PDPK1 PPP1CB IGF1R MAPK10 CAV2 ITGB5 VCL VAV3 PRKCA RAC2 ITGA4 PIK3R1 VASP HRAS CCND1 COL1A2 ITGA6 MAPK9 FYN SHC4 COL6A1 IGF1 VEGFA COL1A1 BCL2 ITGA3

Column: mmc3.xlsx-P-Unnamed_15
Caption: Multimedia component 3Network analysis based lung-specific multi-omics data
Genes (115): SMAD3 ETS1 ATR RAN NFATC1 TNFRSF1A PRKACA MAD2L1 CD3D CREB1 RB1 E2F2 SLC25A5 XIAP ADCY7 FDPS HLA-A CCNA2 SLC2A1 HLA-E KAT2B LCK CDKN2A TGFBR1 NFKB2 CD3E BCL2L1 NFATC2 ANAPC5 CDKN1A MAPK10 CREB3 BUB1B CHEK1 CREBBP CD40 MAPK9 VDAC2 STAT5A CCNE1 ZFP36 FOS MSX2 CALR PRKACB RELA CHUK CD4 CCND1 NFKBIA CDC20 MAP2K1 CCNA1 XPO1 BUB3 CANX JAK1 PPP3CB MAPK1 PPP3R1 NFYB BAX POLB TGFBR2 HLA-DRB5 CRTC1 HLA-DRB1 CCNB2 TP53 TLN1 MYC ANAPC10 ICAM1 SMAD4 JAK3 CDC23 ATM RELB AKT1 TBPL1 CREB3L1 CDK2 HLA-DMA IKBKB STAT5B PIK3R1 CCND3 MAPK3 TERT JUN E2F1 SPI1 KAT5 HLA-B TCF3 CDK4 HLA-DRA VDAC1 HRAS ITGB2 NFKB1 VDAC3 MAP3K3 PTEN HLA-C PIK3CA ATF2 EP300 PIK3R3 ELK1 MAP2K2 SMAD2 VAC14 MAP3K1 TGFB1

Column: mmc3.xlsx-T-1-Unnamed_5
Caption: Multimedia component 3Network analysis based lung-specific multi-omics data
Genes (84): ISG15 STAT3 NPM1 BTRC CCNA2 NEDD4 MDM2 EIF4G1 CUL2 CTNNB1 ICAM1 IRF3 PCNA FBLN1 TBK1 CUL1 UBE2I RAD23A CD81 IL6ST HSPA8 RACK1 HNRNPA1 NFKBIA SLC25A6 NXF1 IL16 CUL5 IKBKB RIGI SP110 YWHAE TSG101 NUP43 HNRNPK HLA-B PSMC3 FKBP8 DDB1 IRAK1 COPS6 FADD VIM CREBBP GRB2 TNFRSF1A DAXX PSMA7 IFIH1 ITCH KPNB1 EIF2AK2 SP100 IRF7 RBL1 DHX58 DLG1 TRIM28 CEBPA SP1 NEDD4L TOP1 TRIM25 SRC EP300 FYN PML SHC1 KAT2A TP53 TANK MAPK3 STING1 RELA IL2RB IFIT1 DCAF1 HLA-C KPNA1 MAP3K7 MAPK1 MAVS STAT2 STAT1

Column: mmc3.xlsx-T-1-Unnamed_6
Caption: Multimedia component 3Network analysis based lung-specific multi-omics data
Genes (68): XRCC5 MX1 PARP14 TRIM14 TOLLIP PML IRF3 OAS1 DBNL DDX17 SLPI IRF1 DHX58 TRAF6 PRKCE RIGI FGA GATA3 ITCH DTX3L MYD88 RNF135 PCBP2 IFIT3 DHX9 IFITM1 EIF2AK2 XRCC6 ISG15 IFI16 IFIT1 PRKCB NLRC5 OAS2 TBK1 FGB OTUD4 FADD CFB TIRAP GBP1 SRC IFIT2 IFIH1 OASL C3 NAIP SAMHD1 JAK2 HLA-C SQSTM1 OAS3 CFP BST2 HLA-B STING1 IRAK1 PARP9 ZC3HAV1 IFIT5 DDX60 MAVS ATG5 FYN IRF7 BCL6 ECSIT TRIM25

Column: mmc3.xlsx-T-1-Unnamed_7
Caption: Multimedia component 3Network analysis based lung-specific multi-omics data
Genes (37): SRSF3 ELAVL1 HNRNPA3 HNRNPU DDX42 HNRNPK SNRPD3 PCBP1 PTBP1 HNRNPA2B1 SNRPC SNRPE SNRPD1 PABPC1 SNRPB2 SNRPA RBMX HNRNPL SNRPF SNRPA1 SF3B4 HNRNPD SNRNP200 SNRNP70 SRSF7 HNRNPC HNRNPA1 SNRPB HSPA8 SF1 PCBP2 SF3A2 SF3B3 SNRPD2 YBX1 CTNNBL1 DHX9

Column: mmc3.xlsx-T-1-Unnamed_8
Caption: Multimedia component 3Network analysis based lung-specific multi-omics data
Genes (36): SCNM1 SF3B4 SMN1 HNRNPK YBX1 SRSF3 RBMX SF3A2 SNRNP200 TNFAIP8L2-SCNM1 SF3B3 PABPC1 SNRPD1 HNRNPC SNRPE DHX9 PTBP1 SNRPB2 SRSF7 DDX17 SNRPA SNRPB SNRPF SNRNP70 SNRPD3 ZNF638 CTNNBL1 SNRPD2 HSPA8 HNRNPA3 SF1 HNRNPA2B1 SNRPA1 SMN2 HNRNPA1 HNRNPU

Column: mmc3.xlsx-T-1-Unnamed_9
Caption: Multimedia component 3Network analysis based lung-specific multi-omics data
Genes (13): HNRNPL HNRNPU HNRNPC HNRNPK HNRNPA2B1 PTBP1 HNRNPA1 HNRNPD PCBP2 PCBP1 HNRNPA3 XRN2 RBMX

Column: mmc3.xlsx-T-1-Unnamed_10
Caption: Multimedia component 3Network analysis based lung-specific multi-omics data
Genes (40): HNRNPK SNRPB CTNNBL1 HNRNPL SNRPE RBMX HNRNPC SF3A2 HNRNPA1 SF1 SMN2 SNRNP70 SRSF7 HNRNPA2B1 YBX1 SF3B4 SNRPA1 TNFAIP8L2-SCNM1 SNRPB2 SNRPD2 SNRPF DHX9 SNRPD1 SCNM1 SNRNP200 HSPA8 DDX17 PTBP1 HNRNPU PABPC1 SF3B3 SRSF3 HSF1 KHDRBS2 HNRNPA3 XRN2 SNRPD3 SNRPA SMN1 CPSF6

Column: mmc3.xlsx-T-1-Unnamed_12
Caption: Multimedia component 3Network analysis based lung-specific multi-omics data
Genes (56): H4C2 EP300 H4C16 TRAF5 H4C15 ACTN1 H4C11 MAPK1 C3 KAT2A TRADD H4C13 HDAC3 JUN HDAC1 CDC42 CDK1 SRC HNRNPK IRF7 DDB1 YWHAE STAT3 EIF2AK2 H4C8 CCNA2 HLA-B MAPK3 H4C3 NFKBIA HLA-C MDM2 CREBBP H4C4 ACTN4 SP100 H4C9 H4C5 JAK1 SKP2 ATF2 H4C12 TP53 IRF9 CDKN1A H4C1 RELA GRB2 IRF3 ATF4 CDK2 H4C6 H4C14 IL6ST RBL1 DLG1

Column: mmc3.xlsx-T-1-Unnamed_13
Caption: Multimedia component 3Network analysis based lung-specific multi-omics data
Genes (50): IL6 SMAD3 TP53 MYD88 CCNA2 ATF2 MYC TAB1 E2F1 TAB2 CDKN1A FADD NFKBIA TRAF6 ATF4 IFIH1 STAT2 CREBBP RELA ARAF MAPK8 IRF7 TGFB3 IKBKB JAK1 EP300 IRAK1 IRF3 STAT1 SRC JUN DDB2 TBK1 JAK2 RIGI SMAD4 STAT3 MAPK3 MAPK1 FOS DDB1 MAP3K7 PCNA MAVS CDK2 PRKCB TYK2 TIRAP SMAD2 GRB2

Column: mmc3.xlsx-T-1-Unnamed_14
Caption: Multimedia component 3Network analysis based lung-specific multi-omics data
Genes (53): STAT3 PSMC3 OAS3 MYD88 IRF3 IRF7 IKBKB IRAK1 CCNA2 ISG15 NEDD4 MAPK8 TNFAIP3 MAP3K7 MYC MAVS VIM CDK2 OAS1 STAT1 DDB2 HLA-C STAT2 HDAC1 OAS2 NFKBIA JAK1 SKP2 EIF2AK2 TRADD SIN3A IFNAR2 E2F1 ICAM1 TP53 IL6 JUN CDKN1A HLA-B MDM2 RIGI CALR RUNX3 RELA TAB1 PSMD2 IRF9 TAB2 FADD TRAF5 TBK1 TYK2 TRAF6

Column: mmc3.xlsx-T-1-Unnamed_15
Caption: Multimedia component 3Network analysis based lung-specific multi-omics data
Genes (45): STAT2 NFKBIA IRF3 BIRC2 MAPK1 PRKCD TBK1 MAVS TAB1 STING1 TRAF5 TYK2 ATG12 IFNAR2 IRF9 IKBKB TRAF6 NAIP GBP1 MYD88 OAS1 XIAP IFI16 OAS2 HSP90AB1 TNFAIP3 STAT1 TANK GABARAPL1 OAS3 MAPK8 BIRC3 MAPK3 JUN JAK1 IRF7 FADD HSP90AA1 GABARAPL2 ATG5 MAP3K7 RELA TXN TAB2 IL6

Column: mmc3.xlsx-T-1-Unnamed_16
Caption: Multimedia component 3Network analysis based lung-specific multi-omics data
Genes (39): UBE2E3 UBE2E1 UBA1 TRAF6 PML UBE2H CUL3 NEDD4L UBE2R2 UBE2L6 STUB1 BTRC BIRC7 ITCH CUL1 DDB2 CUL5 UBE2K UBE2W PIAS1 NEDD4 HUWE1 UBE2D1 DDB1 UBE2D4 BIRC2 UBE2D3 MDM2 BRCA1 UBE2E2 UBE2B UBE2D2 SMURF1 BIRC3 UBE2I SKP2 XIAP CUL2 UBA7

Column: mmc3.xlsx-T-1-Unnamed_17
Caption: Multimedia component 3Network analysis based lung-specific multi-omics data
Genes (39): MX1 IL6 TYK2 IRAK1 OAS1 TAB2 IRF3 EIF2AK2 CDK2 TRADD IL2RB HSPA8 IRF9 RACK1 OAS2 JUN FOS IFIH1 NFKBIA STAT2 MAVS RELA RIGI MAP3K7 STAT3 MYD88 IRF7 TNFAIP3 TP53 STAT1 FADD JAK1 IKBKB TRAF6 TBK1 MSN OAS3 IFNAR2 MAPK8

Column: mmc3.xlsx-T-1-Unnamed_18
Caption: Multimedia component 3Network analysis based lung-specific multi-omics data
Genes (41): IRF7 EIF2AK2 CDKN1A MAVS YWHAE GRB2 OCLN MAPK1 TBK1 JAK1 FADD NFKBIA OAS3 STAT3 EGFR PIAS1 STAT2 IFIT1B RELA MAPK3 TRADD CD81 MYC MX1 CTNNB1 E2F1 IKBKB TP53 IFIT1 STAT1 OAS2 ARAF RIGI OAS1 TNFRSF1A IFNAR2 TRAF6 TYK2 IRF9 IRF3 CDK2

Column: mmc3.xlsx-T-1-Unnamed_19
Caption: Multimedia component 3Network analysis based lung-specific multi-omics data
Genes (41): TNFRSF1A TYK2 MAPK3 NXF1 IFIH1 JAK1 OAS2 TBK1 TRADD CREBBP TRIM25 EP300 RIGI IRF3 DNAJC3 STAT1 IL6 NFKBIA IRF9 KPNA1 ACTB ICAM1 IFNAR2 RELA FADD SLC25A6 MX1 MAPK1 PML STAT2 OAS1 EIF2AK2 RAB11A JAK2 IKBKB PRKCB OAS3 IRF7 MYD88 MAVS IFNGR1

Column: mmc3.xlsx-T-2-Unnamed_5
Caption: Multimedia component 3Network analysis based lung-specific multi-omics data
Genes (253): EIF4G1 MAPK1 TAF5 RANBP1 SHC1 TRIM28 CEBPA SYNCRIP EIF4A2 APOBEC3C CXCR4 PPIA KAT2B RBL1 CREB1 KDM4A PSMB2 PSMC3 DYRK1A CTNNB1 LDLR CENPU FYN STAT2 TSG101 KRT8 GADD45GIP1 STAT3 AP1M1 KPNB1 SET PCNA BAX TSC2 SP110 CD86 RHOA NUP107 ATF7IP VDAC1 FBXL2 CUL1 DDX3X NUP210 CLEC4G PSMA7 CXCL12 TANK PILRA CADM1 RELA IRF3 ITGB3 HSPD1 EPS15 ATF7 DYNLL1 TAF1 HLA-B EIF4H FKBP8 DLG1 ISG15 CUL2 ITGA5 LYN NECTIN4 RAE1 DERL1 NPM1 KAT5 SLC25A6 IL2RG BRD2 ABI1 NLRP1 PSMB7 DAXX OGA HSPA8 HCK XPO1 TRIM23 PSMA3 COPS6 GRB2 KARS1 SCRIB NUP62 CAV1 CD247 E4F1 MAPK3 CREBBP BIN1 IL2RB YWHAE CUL7 GAS6 VAPB TRIM5 CRTC3 SNW1 SYK CFH NFKBIA LCK CD93 NEDD4 CD4 MAVS SCARB2 ITCH TLN1 UPF1 ZYX IVNS1ABP FLT3 NEDD4L HTR2A UBR5 ITGB5 NUP205 SP100 C1QBP EIF4E RPSA MMP1 POLA1 MDM2 MAP3K5 IKBKB CCNT1 ABI2 NUP214 YWHAB CTBP1 NCAM1 BICD1 TBP AMBP NUP155 GYPA ELOC SIRT1 WDR48 SUMO1 PSMB1 IRF7 DDB1 FBLN1 TBK1 PDCD6IP IRAK1 SP1 CCR5 CENPA PML ICAM1 RIGI ITGB1 RNF216 CCNA2 SRPK1 UBE3A UBE2I KPNA2 RBX1 TFRC CBX5 PAAF1 COPB1 RAN HNRNPA1 SUV39H1 SRC SF3B2 CLEC4M SLC25A5 KAT2A HLA-C RCC1 SGTA ZMYND11 KPNA4 FBXW7 TAF4 CUL4A RXRA SEH1L CD209 NUP93 TP73 IL6ST ITSN2 ITGB6 KPNA3 TNFRSF1A BUB1 CCNT2 KDR TRIM25 BTRC STAT1 BNIP3 ITGAV BNIP3L KLC1 HNRNPK SND1 RACK1 NECTIN2 NCKAP1 ITSN1 FADD RANBP2 TOP1 SLC1A5 ITGA2 IPO5 CASP8 PSMB5 EFNB2 CALCOCO2 RTRAF EP300 PSMA4 PIK3R1 PAK2 VIM SMARCB1 TP53 NXF1 GBF1 BECN1 SNAPIN KRT19 PLCG1 CD81 LAMP1 VAC14 MAP3K7 H2AX NLRX1 RB1 KRT18 CDC25C TPR EIF4A1 USP7 CUL5 UBXN1 LTBR

Column: mmc3.xlsx-T-2-Unnamed_6
Caption: Multimedia component 3Network analysis based lung-specific multi-omics data
Genes (284): CCND1 RPS6KA5 TEK IRAK4 MAP3K5 CDK15 PIK3CA MAP3K4 IKBKB IGFBP3 PRKCI NLK ACVR1 CDK7 PRKACB MYOD1 CDK16 RAC1 CDC42 SQSTM1 WNT5A PDK4 AURKA PRKACA CDK8 PHKB PRKCQ PAK5 SGK1 PAK3 STK4 CFL1 APP BRAF FLT1 CDK11A CDK3 SMAD5 MAP3K12 FYN ARAF CCNE1 AKT1 CAMK2D ERG MARK4 ULK2 FES STK26 IRAK3 MUSK MELK MAP2K5 MAPK6 CDC25B MET RAF1 DYRK1B ELP1 CCL8 BUB1 RUNX3 IRAK2 TRIM28 CAMK2A BMPR1B RPS6KA1 JAK3 DCLK3 STK24 ILF3 GSK3B GAK PIK3C3 NTRK1 PRKAB1 NEK2 CLK3 DAPK1 BMP2K GRK5 CHEK1 MAP2K1 TTK PRKCG SRPK1 LRRK1 EPHB2 MKNK1 MATK PRKCE MAPK9 PIK3CG TAF1 PIM1 LYN MARK1 NEK6 CSK MAPK13 TSSK2 IRAK1 MAP3K3 PRKAB2 CDK11B CDK2 RYK EPHB1 RIPK3 YES1 ALK CAMK1D STK16 INSRR SMAD2 ACVRL1 HCK BTK TGFBR1 CIT LRRK2 CILK1 HSF1 SRC MYLK2 CDK4 TRIO KSR2 LATS2 TGFB1 LAMA1 RNASEL SCYL1 NTRK3 HIPK2 STK3 PRKCB HIPK3 CAMK1G PLK3 TNK1 CDK5 TBK1 CTSG LMTK2 RPS6KC1 BCR GAS6 FGFR1 MAPK8 PRKCZ ABL2 CSNK2A1 EPHA8 MAPK3 CTBP1 AKAP13 ATM ACVR1B PLK1 PIK3R1 MARK2 ROCK1 TRIB3 GLYCTK RSRC1 RARA MAPK7 WNK1 CCNB1 PRKAA1 NEK11 STK25 CDK18 TTN COPS2 MAPK10 MAP2K6 PELI1 CSNK2A2 BUB1B NRBP1 MAP3K1 PINK1 CAMK1 MAPK14 DYRK1A PAK2 CCNT1 RIPK2 ABL1 PKN2 BMPR1A FLT3 CDK10 PKMYT1 PASK MAP3K7 STK10 GSK3A KDR JAK1 PDGFRB CDK20 BIRC6 BMPR2 TNIK PRKCD MERTK LCK MAPK1 CDK6 MAP3K11 CREB1 PRKG1 TRIM24 TGFB2 WEE1 MAPK11 TGFBR2 MEX3B TAF1L PTK2 PDK2 FAM20C PRKAA2 MST1R PRKCA MOK SYK MLKL CSNK1A1 ACVR2A LIMK2 PTK2B INSR GRK2 MAP3K6 KIT AURKB CCNC IGF1R ERBB3 MTOR MAST1 PRKD1 MAML1 TNK2 MAP3K20 STK11 PIK3R4 MAP3K13 PELI2 PDPK1 FGR DCLK2 PRKDC PTK6 TEC CCNT2 MAST2 CCL2 NPRL2 CDK9 NUAK1 COPS8 PRP4K CDC42BPA CHUK ERBB4 ILK SMAD1 JAK2 MARK3 CDK1 EGFR TLK1 CSNK2A3 TYK2 CASK RET PAK1 PDGFB ERBB2

Column: mmc3.xlsx-T-2-Unnamed_7
Caption: Multimedia component 3Network analysis based lung-specific multi-omics data
Genes (96): CDC42 CAV3 RABGAP1L USP20 LDLRAP1 DNM1L SNX5 ITSN2 TSC2 DNM1 SH3GL3 LRP2 CLEC4M TNK2 DGKD PIK3C3 VLDLR AP2M1 PACSIN3 PICALM MICALL1 BECN1 HOOK2 FNBP1L ASGR1 ESYT2 EPN1 SGIP1 RHOJ MIB1 TRIP10 RALBP1 ARRB1 EPS15 FCHO2 MYO6 HIP1R GHR AMPH LDLR WASL SYNJ1 CTTN AP2A2 RABGEF1 AP2A1 ABL1 ZFYVE9 LRP3 MSR1 EHD1 TFRC CLTA DAB2 NECAP2 FCHO1 EPN2 RIN3 ARRB2 STON2 RIN2 SNX2 APLP1 WAS AP2B1 LRP1 APP LRP6 PIK3CG SORT1 SH3BP4 PSTPIP1 CLINT1 ITSN1 SNX9 PIP5K1C SH3KBP1 FNBP1 USP33 DBNL BIN1 SH3GL2 LRRK2 EPS15L1 BCL2L1 ASGR2 HRAS MYO1E INPPL1 UNC119 RAB7A RAB5A DNM2 RABEP1 SH3GL1 CD209

Column: mmc3.xlsx-T-2-Unnamed_8
Caption: Multimedia component 3Network analysis based lung-specific multi-omics data
Genes (102): HNRNPA0 SF3B2 SNRPE HNRNPA1 DHX15 DDX39B SNRPD1 HNRNPUL1 FIP1L1 PCBP2 PLRG1 MAGOH PRPF19 USP49 SF3B1 YBX1 RNPS1 NCBP1 POLR2J RSRC1 SRSF1 TFIP11 POLR2C HNRNPL PCBP1 HNRNPF ZMAT2 SF1 SRSF6 HNRNPC HNRNPR PRPF8 USP39 BCAS2 LSM2 FUS SF3A3 HNRNPH3 HNRNPK SF3B3 SNRNP25 NUDT21 EIF4A3 RBM17 CDC5L MAGOHB SRSF10 SNRPD3 CWC27 SNW1 SF3B6 SRRM1 TRA2A ESS2 DDX5 RBPMS U2AF2 HNRNPA3 PTBP1 HSPA8 HNRNPA2B1 HNRNPM ELAVL1 CD2BP2 PRP4K PUF60 NAA38 PABPC1 PPIH SNRPF SNRPN RALY MTREX HNRNPH1 PRPF4 U2AF1 CPSF7 SRSF3 PRPF40A SNRPD2 TRA2B SRSF9 HNRNPD SNRNP40 RBM22 WDR33 SYNCRIP SNRPB HNRNPU DHX9 SRRM2 SNU13 PNN EFTUD2 SNRPA SNRNP200 RBMX SART3 PPIL1 MFAP1 PRPF31 SNRNP70

Column: mmc3.xlsx-T-2-Unnamed_9
Caption: Multimedia component 3Network analysis based lung-specific multi-omics data
Genes (117): SF3A3 SF3B1 TNFAIP8L2-SCNM1 PRP4K TRA2B SF3B6 QKI SF3B3 U2AF1 SNRNP70 HNRNPR PTBP1 PNN SNRPD3 U2AF2 C1QBP SART3 SRSF3 SAP18 SRSF10 SF1 AAR2 SNRPE NOL3 SNU13 PPARGC1A HNRNPH3 KHSRP ACIN1 PPP2CA HNRNPF LSM2 DHX9 ESS2 YBX1 SNRPD2 PRPF19 HNRNPH1 DHX15 SNRPF SRSF6 CCAR2 HNRNPA2B1 HNRNPA3 DDX17 CD2BP2 PRPF8 RNPS1 HNRNPU NAA38 PPP2R1A SNRPN PRPF40A TARDBP TFIP11 PRPF31 DDX39B SNRNP25 THRAP3 SFPQ AKAP8L TRA2A SNRPA SMN1 SNRPD1 MBNL1 SMN2 HNRNPK ZMAT2 USP39 DDX5 SRRM2 SNRNP200 MAGOH PRPF4 HNRNPC SF3B2 RALY SRPK1 CDC5L SRRM1 GEMIN4 PPIL1 NCBP1 SNW1 RBMX HNRNPA1 LUC7L3 MTREX MAGOHB NONO SRSF1 LGALS3 RBM22 PPIG HNRNPM RBM17 THOC7 SNRPB SYNCRIP IVNS1ABP JMJD6 SCNM1 EFTUD2 BCAS2 PUF60 EIF4A3 RSRC1 SNRNP40 ZNF638 PABPC1 PPIH MFAP1 HSPA8 PLRG1 SRSF9 USP49

Column: mmc3.xlsx-T-2-Unnamed_11
Caption: Multimedia component 3Network analysis based lung-specific multi-omics data
Genes (131): RB1 YWHAH H4C12 SCRIB HDAC7 HDAC6 CCNA1 PIK3CA H4C9 TRAF5 RELA MAPK1 NFKB1 GSN MDM2 IRF3 MAPK3 HLA-C CDK1 GTF2H1 H4C6 YWHAZ BAX LYN YWHAG TRAF2 H4C8 EGR2 ACTN4 SRF H4C15 HDAC4 H2BC12 USP7 BAK1 CDK2 STAT3 YWHAE EP300 H2BC11 HLA-B DDB1 SP100 CREBBP PXN CHEK1 DNAJA3 JUN HDAC3 JAK1 CDKN1A YWHAB YWHAQ H4C14 H4C5 RBL2 RHOA HDAC11 IRF7 HDAC1 HDAC9 REL RANBP1 SYK ATF4 CDC42 IL6ST CCNA2 LTBR RAC1 PRKACB BAD HRAS H4C2 KAT2A RBL1 CASP3 PKM CREB3L2 STAT5A TP53 HDAC5 TRAF3 CCND2 SRC CDK4 PMAIP1 CDKN2B JAK3 H4C1 H4C3 CCND3 TBP CREB3L1 PSMC1 GRB2 H4C4 PRKACA ACTN1 H4C11 UBE3A IRF9 SND1 H4C13 CDKN1B TRADD ATF2 NFKB2 PIK3R3 CDC20 HDAC2 PIK3R1 HNRNPK CDK6 CCND1 CCNE1 C3 SNW1 CASP8 DLG1 TRAF1 CDKN2A SKP2 STAT5B KAT2B H4C16 CCR5 CREB1 DDX3X NFKBIA VAC14

Column: mmc3.xlsx-T-2-Unnamed_12
Caption: Multimedia component 3Network analysis based lung-specific multi-omics data
Genes (131): CDKN1B FAS RIGI PIK3CA TNFAIP3 NFKBIB MAP3K7 B2M TAB1 JAK3 MAPK8 PLCG2 IFNAR2 HDAC2 IL6 SIN3A CCNA2 OAS3 BTK TRAF2 NFKB2 IRF3 MYC AKT1 SKP2 GADD45B TAB2 HLA-B CD247 BID CDK6 PSMD14 BAK1 TYK2 CCND1 RELB USP7 PIK3R1 TRAF6 PSMC2 PDIA3 IKBKB MAPK11 TRADD TP53 BCL2 CASP8 FADD JUN CCNE1 STAT3 OAS1 OAS2 GADD45A PSMD6 CCNA1 STAT1 TNF PIK3R3 NFKBIE SNW1 PSMD3 HDAC1 DDB2 PSMD12 TLR2 CD44 E2F2 MAPK10 HES1 RAC1 VIM PSMD1 CCND3 CD19 RB1 PSMC5 STAT2 CDKN1A IRF7 TBK1 NFKB1 HLA-DQA2 BLNK E2F1 CDK2 PSMD13 NCOR2 PSMD11 MAVS MAPK14 BAX PSMC3 BCL2L11 PSMC4 MAPK9 NFKBIA GADD45G NEDD4 PSMD4 PSMC6 MYD88 IRF9 ISG15 PSMD7 TRAF3 CXCL10 TRAF5 RUNX3 LYN ICAM1 CCND2 MAPK13 MDM2 PSMD2 E2F3 IRAK1 PSMC1 SAP30 ADRM1 SYK CD3E CDK4 CASP3 MAP2K6 RELA JAK1 IRAK4 HLA-C CALR CHUK
